Paper: PMC11711054
Gene lists read by software from the paper's tables and supplementary files (Rummagene). Names were converted to human gene symbols, whatever the organism studied; row order is not kept.

Column: CAS-116-233.nxml-TABLE_1-Gene_Symbol
Genes (27): SLC13A3, SLC14A1, SLC14A2, SLC16A5, SLC17A4, SLC19A1, SLC23A3, SLC25A16, SLC25A40, SLC25A45, SLC26A6, SLC27A2, SLC27A5, SLC29A1, SLC37A2, SLC38A5, SLC39A14, SLC3A2, SLC44A1, SLC44A3, SLC4A7, SLC4A8, SLC67A1, SLC8A1, SLC9B2, SLCO2B1, SLCO4A1

Column: CAS-116-233-s004.xlsx-Sheet1-Unnamed_1
Genes (240): NHERF1, NHERF2, SLC10A3, SLC10A7, SLC11A1, SLC11A2, SLC12A2, SLC12A4, SLC12A5, SLC12A6, SLC12A8, SLC12A9, SLC13A2, SLC13A3, SLC14A1, SLC14A2, SLC15A3, SLC15A4, SLC16A1, SLC16A3, SLC16A4, SLC16A5, SLC16A7, SLC16A9, SLC17A4, SLC17A5, SLC17A9, SLC18A1, SLC18B1, SLC19A1, SLC19A2, SLC19A3, SLC1A2, SLC1A3, SLC1A4, SLC1A5, SLC1A7, SLC20A2, SLC22A11, SLC22A15, SLC22A17, SLC22A2, SLC22A23, SLC22A3, SLC22A5, SLC23A1, SLC23A2, SLC23A3, SLC24A1, SLC24A5, SLC25A1, SLC25A10, SLC25A11, SLC25A12, SLC25A13, SLC25A14, SLC25A15, SLC25A16, SLC25A17, SLC25A19, SLC25A20, SLC25A21, SLC25A22, SLC25A23, SLC25A24, SLC25A25, SLC25A26, SLC25A27, SLC25A29, SLC25A3, SLC25A30, SLC25A32, SLC25A33, SLC25A35, SLC25A36, SLC25A37, SLC25A38, SLC25A39, SLC25A4, SLC25A40, SLC25A41, SLC25A43, SLC25A44, SLC25A45, SLC25A46, SLC25A48, SLC25A51, SLC26A1, SLC26A11, SLC26A3, SLC26A6, SLC26A7, SLC27A1, SLC27A2, SLC27A3, SLC27A4, SLC27A5, SLC28A3, SLC29A1, SLC29A2, SLC29A3, SLC29A4, SLC2A1, SLC2A11, SLC2A13, SLC2A14, SLC2A3, SLC2A4, SLC2A4RG, SLC2A5, SLC2A6, SLC2A8, SLC2A9, SLC30A10, SLC30A2, SLC30A5, SLC30A6, SLC30A7, SLC30A9, SLC31A1, SLC31A2, SLC33A1, SLC35A1, SLC35A2, SLC35A3, SLC35A4, SLC35A5, SLC35B1, SLC35B2, SLC35B3, SLC35B4, SLC35C1, SLC35D1, SLC35D2, SLC35E1, SLC35E2B, SLC35E4, SLC35F2, SLC35F5, SLC35F6, SLC35G1, SLC35G2, SLC35H1, SLC36A1, SLC36A2, SLC36A4, SLC37A1, SLC37A2, SLC37A3, SLC37A4, SLC38A1, SLC38A10, SLC38A2, SLC38A4, SLC38A5, SLC38A6, SLC38A7, SLC38A9, SLC39A1, SLC39A10, SLC39A11, SLC39A13, SLC39A14, SLC39A2, SLC39A3, SLC39A4, SLC39A5, SLC39A6, SLC39A8, SLC39A9, SLC3A1, SLC3A2, SLC41A3, SLC43A1, SLC43A2, SLC43A3, SLC44A1, SLC44A2, SLC44A3, SLC44A5, SLC45A2, SLC45A4, SLC46A1, SLC46A3, SLC47A1, SLC48A1, SLC4A10, SLC4A11, SLC4A2, SLC4A4, SLC4A7, SLC4A8, SLC50A1, SLC51A, SLC52A1, SLC52A2, SLC52A3, SLC5A1, SLC5A10, SLC5A11, SLC5A12, SLC5A2, SLC5A6, SLC5A9, SLC67A1, SLC6A1, SLC6A11, SLC6A15, SLC6A19, SLC6A2, SLC6A20, SLC6A4, SLC6A6, SLC6A7, SLC6A8, SLC6A9, SLC7A10, SLC7A2, SLC7A5, SLC7A6, SLC7A7, SLC7A8, SLC7A9, SLC8A1, SLC8A2, SLC8B1, SLC9A1, SLC9A3, SLC9A6, SLC9A8, SLC9A9, SLC9B1, SLC9B2, SLCO1A2, SLCO1B3, SLCO2A1, SLCO2B1, SLCO3A1, SLCO4A1, SLCO5A1

Column: CAS-116-233-s003.xlsx-Sheet1-Unnamed_1; CAS-116-233-s003.xlsx-Sheet1-Unnamed_7
Genes (61): SLC10A3, SLC12A8, SLC12A9, SLC13A3, SLC14A1, SLC14A2, SLC16A3, SLC16A4, SLC16A5, SLC17A4, SLC19A1, SLC20A2, SLC22A3, SLC23A3, SLC25A16, SLC25A22, SLC25A25, SLC25A3, SLC25A35, SLC25A37, SLC25A40, SLC25A41, SLC25A45, SLC26A6, SLC27A2, SLC27A5, SLC29A1, SLC2A11, SLC35B3, SLC35D2, SLC35G2, SLC37A2, SLC37A3, SLC37A4, SLC38A5, SLC39A10, SLC39A13, SLC39A14, SLC39A5, SLC3A1, SLC3A2, SLC41A3, SLC43A1, SLC43A3, SLC44A1, SLC44A3, SLC4A7, SLC4A8, SLC52A1, SLC52A2, SLC52A3, SLC5A12, SLC67A1, SLC7A6, SLC8A1, SLC8B1, SLC9A8, SLC9B1, SLC9B2, SLCO2B1, SLCO4A1

Column: CAS-116-233-s002.xlsx-Sheet1-Unnamed_1
Genes (111): NHERF1, NHERF2, SLC10A7, SLC12A2, SLC12A4, SLC12A6, SLC12A8, SLC12A9, SLC13A3, SLC14A2, SLC15A4, SLC16A3, SLC16A4, SLC16A5, SLC17A4, SLC18B1, SLC19A1, SLC1A4, SLC1A5, SLC1A7, SLC22A17, SLC22A2, SLC22A23, SLC23A2, SLC23A3, SLC24A1, SLC25A1, SLC25A10, SLC25A11, SLC25A16, SLC25A17, SLC25A19, SLC25A22, SLC25A26, SLC25A29, SLC25A3, SLC25A35, SLC25A36, SLC25A39, SLC25A40, SLC25A45, SLC25A46, SLC26A6, SLC27A2, SLC27A5, SLC29A1, SLC29A2, SLC2A1, SLC2A11, SLC2A8, SLC2A9, SLC30A2, SLC30A5, SLC30A6, SLC35A2, SLC35A3, SLC35B1, SLC35B3, SLC35C1, SLC35E2B, SLC35F2, SLC35F5, SLC35F6, SLC35G1, SLC35H1, SLC36A2, SLC37A2, SLC37A3, SLC37A4, SLC38A1, SLC38A4, SLC38A5, SLC38A6, SLC38A7, SLC38A9, SLC39A11, SLC39A13, SLC39A2, SLC39A3, SLC39A8, SLC3A1, SLC3A2, SLC41A3, SLC43A1, SLC44A1, SLC44A2, SLC44A3, SLC44A5, SLC45A2, SLC45A4, SLC4A11, SLC4A2, SLC4A7, SLC50A1, SLC52A2, SLC5A12, SLC5A6, SLC5A9, SLC6A11, SLC6A4, SLC6A6, SLC6A9, SLC7A6, SLC7A7, SLC7A8, SLC8A1, SLC8B1, SLC9A1, SLC9A6, SLC9B2, SLCO2B1

Column: CAS-116-233-s002.xlsx-Sheet1-Unnamed_2
Genes (110): NHERF1, NHERF2, SLC10A7, SLC12A2, SLC12A4, SLC12A6, SLC12A8, SLC12A9, SLC13A3, SLC14A2, SLC15A4, SLC16A3, SLC16A4, SLC16A5, SLC17A4, SLC18B1, SLC19A1, SLC1A4, SLC1A5, SLC1A7, SLC22A17, SLC22A2, SLC22A23, SLC23A2, SLC23A3, SLC24A1, SLC25A1, SLC25A11, SLC25A16, SLC25A17, SLC25A19, SLC25A22, SLC25A26, SLC25A29, SLC25A3, SLC25A35, SLC25A36, SLC25A39, SLC25A40, SLC25A45, SLC25A46, SLC26A6, SLC27A2, SLC27A5, SLC29A1, SLC29A2, SLC2A1, SLC2A11, SLC2A8, SLC2A9, SLC30A2, SLC30A5, SLC30A6, SLC35A2, SLC35A3, SLC35B1, SLC35B3, SLC35C1, SLC35E2B, SLC35F2, SLC35F5, SLC35F6, SLC35G1, SLC35H1, SLC36A2, SLC37A2, SLC37A3, SLC37A4, SLC38A1, SLC38A4, SLC38A5, SLC38A6, SLC38A7, SLC38A9, SLC39A11, SLC39A13, SLC39A2, SLC39A3, SLC39A8, SLC3A1, SLC3A2, SLC41A3, SLC43A1, SLC44A1, SLC44A2, SLC44A3, SLC44A5, SLC45A2, SLC45A4, SLC4A11, SLC4A2, SLC4A7, SLC50A1, SLC52A2, SLC5A12, SLC5A6, SLC5A9, SLC6A11, SLC6A4, SLC6A6, SLC6A9, SLC7A6, SLC7A7, SLC7A8, SLC8A1, SLC8B1, SLC9A1, SLC9A6, SLC9B2, SLCO2B1
